Gene lists read by software from the paper's tables and supplementary files (Rummagene). Names were converted to human gene symbols, whatever the organism studied; row order is not kept.

Genes (17): AARS1, CARS1, DDIT4, EIF1, EIF5, GABARAPL1, NIBAN1, SLC1A4, SLC2A10, SLC33A1, SLC35B1, SLC39A14, SLC3A2, SLC7A11, SLC7A5, WARS1, WIPI1
Column: 1471-2164-10-543.nxml--Gene_Symbol
Caption: System (Bio-Rad). Sequence of gene specific primers used for qRT-PCR is provided in Table **5**  Primer sequences used for qRT-PCRDDIT3HSPA5HERPUD1XBP1TRIB3FAM129ASLC7A11β-ACTINGAPDH

Genes (8): DDIT3, GAPDH, HERPUD1, HSPA5, NIBAN1, SLC7A11, TRIB3, XBP1
Column: 1471-2164-10-543.nxml--Gene_name
Caption: System (Bio-Rad). Sequence of gene specific primers used for qRT-PCR is provided in Table **5**  Primer sequences used for qRT-PCRDDIT3HSPA5HERPUD1XBP1TRIB3FAM129ASLC7A11β-ACTINGAPDH

Genes (199): AARS1, ABCG1, ACADVL, ACSL3, AKAP17A, ARF4, ARFGAP3, ARFIP2, ARHGEF2, ARL1, ARMCX1, ARMCX3, ASL, ASNS, ATF3, ATF4, ATF5, BCL2L13, BDKRB2, BET1, C2CD2L, CALCA, CALCB, CALCOCO2, CANX, CARS1, CCDC81, CCPG1, CDC42EP1, CDK2AP2, CEBPB, CEBPG, CHAC1, CKAP4, CREB3L2, CRELD2, CREM, CRY1, CTH, DCN, DDIT3, DDIT4, DERL2, DNAJB2, DNAJB9, DNAJC10, EAF2, ECEL1, EDEM1, EDEM2, EIF1, EIF2AK3, EIF5, EOLA2, ERO1B, FAF2, FAM131A, FICD, FKBP11, FNDC3B, GABARAPL1, GCC1, GCLM, GDF15, GFPT1, GOLGA2, GOLGA3, GOLGB1, GOLPH3L, GORASP2, GOSR2, GOT1, GPRC5C, GTPBP2, HERPUD1, HSP90B1, HSPA5, HSPA9, HYOU1, IAH1, IFRD1, INHBE, INTS6, IRF7, ITPKB, JUN, JUND, KCNJ2, KCTD7, KDELR3, KLF6, LAMP3, LARP6, LBH, LGALS8, LZTFL1, MAFG, MANF, MCFD2, MCTP2, ME1, MED8, MINAR1, MOCOS, MOGS, MOXD1, MRPL58, MTHFD2, MYDGF, NAB2, NANS, NDEL1, NEU1, NFIL3, NIBAN1, NQO1, NRBF2, NUCB2, OPTN, P4HA2, PCK2, PCNX2, PDIA5, PDIA6, PER1, PGM3, PHGDH, PMM2, POFUT2, PRAF2, PREB, PRNP, PSEN2, PSENEN, PTGFR, PTGS1, PYCR1, RAB5A, RCN1, RHOQ, RRBP1, RWDD2A, SAT1, SCD, SCFD1, SCG2, SCRG1, SDF2L1, SEC13, SEC23B, SEC24D, SEC31A, SEC61A1, SEC61A2, SEC63, SEL1L, SEPTIN6, SERP1, SERPINH1, SETX, SH3TC1, SHMT2, SLC1A4, SLC2A10, SLC33A1, SLC35B1, SLC39A14, SLC3A2, SLC50A1, SLC7A11, SLC7A5, SPCS3, SQSTM1, SSR1, STAT3, STC2, TENT5A, TMED10, TMED2, TMED9, TMEM135, TMEM243, TMEM39A, TMF1, TRAM1, TRIB3, TSC22D3, TSPYL2, UFL1, UFM1, VEGFA, VGF, VLDLR, WARS1, WDR45, WIPI1, XBP1, XPOT, ZFP69B
Column: 1471-2164-10-543-S1.XLS-Table_S1-Gene_Symbol
Caption: produced a list of 258 probe sets with a false discovery rate (FDR) of **1**  Additional file 1Table S1: Differentially expressed genes in response to 24 h of UCB treatment at Bf 140 nM in SH-SY5Y cells. Affymetrix Probe Set IDs, gene names and symbols and fold changes (FC) are indicated  Click here for file

Paper: PMC2789749
